Gene lists read by software from the paper's tables and supplementary files (Rummagene). Names were converted to human gene symbols, whatever the organism studied; row order is not kept.

Genes (39): ARMC9, ATXN7, CCL18, CHI3L1, CHIT1, CLIC1, COG5, DNAH3, FLOT1, HBA2, HBB, HLA-A, HLA-C, HLA-DQA1, HLA-DQB1, HLA-DRB1, HLA-E, KCTD12, LRRN3, MICB, MMP2, MMP9, MS4A7, MYT1L, NAIP, OLR1, OR4F17, PPP1R11, PSMB9, PTCH2, RAD17, RPS9, SPOPL, TMEM167A, TRIM26, TRIM27, VSIG4, ZNF75A, ZPBP2
Column: neurosci-11-02-007.nxml-Table_1-Gene

Paper: PMC11230858
